Paper: PMC10632147
Gene lists read by software from the paper's tables and supplementary files (Rummagene). Names were converted to human gene symbols, whatever the organism studied; row order is not kept.

Column: 41586_2023_6682_MOESM6_ESM.xlsx-S4d_diff_TFs_T_vs_Other_T-TF; 41586_2023_6682_MOESM6_ESM.xlsx-S4e_diff_TFs_Tumor_vs_CNC-TF; 41586_2023_6682_MOESM8_ESM.xlsx-S6d_Met_DAMs-TF; 41586_2023_6682_MOESM8_ESM.xlsx-S6f_Met_DAMs_sel-TF
Caption: revealed 258 regulons with concordant gene expression between TFs and their targets (Supplementary Table **4a**)  Tissue- and cancer-cell-specific regulons and TFs identified in this study
Genes (553): KLF17, OTX1, SOX10, CREB3, RFX5, ZNF282, OSR1, HOXD3, TFCP2, FOXN3, SIX1, SOX4, XBP1, TP63, TCFL5, MSX2, ELK1, FOXO6, RFX4, POU2F1, ZIC4, RBPJ, SRY, HNF4A, SOX15, VEZF1, KLF11, GATA1, NKX2-2, SHOX, TBX3, EBF3, TEAD3, MAFA, MEF2A, CENPB, POU3F3, HLF, ONECUT3, TWIST1, KLF3, EMX1, RREB1, ISL2, PHOX2B, E2F6, MEF2C, NEUROG2, LBX2, BCL6B, DLX6, ZBTB7C, EGR4, HOXB5, PKNOX1, PITX2, OLIG1, DBP, SMAD3, NR1I3, HES7, HOXB4, NR6A1, EHF, ZNF317, POU3F2, ALX3, DMRT3, PAX6, NFIX, GLI3, E2F3, FIGLA, TBX15, TGIF2LY, HOXD10, ZNF136, SOX9, NR1H4, KLF13, TP53, RARA, RORC, FOS, BHLHE40, IRF6, NKX2-8, PLAG1, HSF2, KLF5, CREB3L4, SOX21, NR4A1, BHLHE41, NKX6-2, RAX2, MYCN, HOXD4, NR1D1, NR2F2, CTCF, TFAP2C, JUND, NR1I2, PKNOX2, ZIC3, HMBOX1, IRF5, VAX1, CREM, RELA, MEOX2, ZFP57, VENTX, PRRX2, FOXD2, KLF6, PITX1, ZNF148, NFYB, RAX, DRGX, CEBPB, MAZ, FOSL2, JDP2, SOHLH2, POU4F1, ZNF354C, THAP1, GRHL1, NKX6-1, HOXC12, HOXB13, RHOXF1, ZNF652, THAP11, IRF9, EMX2, HES1, FOXC1, RELB, MSGN1, ZBED1, ESR1, HOXA4, ZEB1, ATF6, HOXA5, POU3F4, CDX2, HIF1A, GMEB2, POU2F2, TFE3, GATA2, PBX2, LHX6, TBX6, ATF3, VDR, KLF15, MSX1, ZSCAN29, KLF4, BATF3, ETV1, RFX7, MYBL2, FOXD1, EGR1, TLX2, RUNX2, TBX5, UNCX, HOXB7, USF1, HOXC8, MYB, OTX2, RXRB, FOSL1, SP2, SREBF1, SRF, RFX2, OVOL1, TFAP4, POU3F1, TCF3, ARNT2, BHLHE22, SNAI2, LBX1, FOXG1, HEY2, BSX, EN2, MAFK, ZNF341, ZNF16, FOXK2, NRL, ESR2, NFIA, ETV5, TCF4, PAX3, PPARG, MYF6, FOXP1, TFDP1, REL, POU6F2, PRDM1, FLI1, ZIC1, FOXB1, GATA5, SIX2, PAX5, PAX7, VAX2, HIC2, GSX1, DUX4, FERD3L, TFAP2E, ZBTB18, FOXE1, SP1, HSF4, HOXD12, HINFP, GSC2, HOXD13, KLF2, BACH1, TBR1, ZBTB7A, GBX1, FOXO3, GATA4, NHLH2, NR2C1, ZFP42, LHX1, MEF2D, HES2, OSR2, OVOL2, MSC, FOXA1, ELF3, IRF1, ZNF143, MTF1, INSM1, HOXA10, ETV4, SOX13, JUNB, HES6, NFATC3, PPARD, HOXB2, ISX, SNAI1, POU2F3, NFE2L1, MGA, FOXO4, LHX5, TCF7L1, MXI1, ZNF263, SOX8, KLF16, HOXD8, HOXB8, TFEB, LHX2, PBX3, TGIF1, GSX2, NFYC, BARX1, TBX4, THRB, MYOD1, DLX5, HOXA13, SOX12, ETV6, NOTO, TBX2, GABPA, ZBTB33, NFATC2, GATA3, HSF1, GLIS1, FOXA3, MNX1, HOXA2, TBX20, TEAD1, TBX18, BARHL1, DUXA, MLXIPL, NFKB2, ATF4, PLAGL2, NFE2, E2F1, EN1, ZNF384, EGR2, BHLHE23, ZBTB6, MYOG, E2F4, DPRX, TEAD4, REST, NR3C1, ZNF140, IRF8, FOXP2, NKX6-3, NFIL3, ZNF24, CDX4, CREB3L1, CLOCK, OLIG2, MLX, NFKB1, FOXI1, RORB, ERF, HNF1A, FOXF2, NHLH1, LEF1, GSC, HES5, HOXA1, PAX1, NEUROD1, MSANTD3, MNT, MYBL1, CEBPE, PRRX1, OLIG3, DMRTA2, NFATC4, TBX21, MYF5, ATF7, FOXH1, SP9, ONECUT2, HOXA9, SP8, JUN, SOX18, HOXB3, ETS2, CTCFL, PITX3, POU5F1B, MEIS2, ESRRA, HOXB6, FOXP3, TBX19, BARHL2, PHOX2A, MAFG, ZNF75D, ELK3, LHX9, GATA6, CEBPG, HAND2, FOXA2, TP73, STAT3, TEAD2, ZNF682, SREBF2, RFX1, NKX2-3, ZSCAN4, MAX, POU5F1, RFX3, NR5A1, BCL6, SP3, CREB1, NFIB, ONECUT1, HNF1B, ELK4, PDX1, ETV3, ESX1, HOXA6, NEUROD2, EVX2, MIXL1, HOXC9, TFEC, POU6F1, CUX2, ERG, E2F8, FOXL1, NFIC, SCRT1, PBX1, SP4, ZIC5, HEY1, MEOX1, GLI2, NRF1, PROX1, TBX1, ZKSCAN5, CEBPA, NKX2-5, ESRRB, ZBTB14, ZNF449, SMAD5, ELF4, GLIS2, ATOH7, GFI1, ZBTB12, HOXD11, KLF9, VSX2, IRF3, MZF1, USF2, ELF5, SOX14, HOXD9, ZNF382, TCF7, IRF2, STAT1, FOXK1, MEIS3, IRF7, SCRT2, GCM2, EGR3, ARGFX, MITF, PAX9, ZKSCAN1, TGIF2LX, MAF, IKZF1, KLF14, E2F2, ZNF528, RORA, PROP1, ETS1, SPIB, TFAP2A, TFAP2B, ZNF410, SNAI3, CDX1, ASCL1, TCF7L2, TBXT, NR4A2, EOMES, FEV, NR2F1, POU4F3, HOXB9, MEIS1, CEBPD, MYC, NR1D2, ATF2, POU1F1, RXRG, SPI1, GRHL2, HOXC11, POU4F2, NR3C2, HOXC13, SPIC, NR2C2, TGIF2, ELF2, HOXC10, ZNF740, GBX2, NEUROG1, YY1, EBF1, HOXA7, LMX1A, SPDEF, ZNF460, GCM1, HNF4G, GLIS3, NFYA, PAX4, MAFF, BATF, VSX1, KLF10, DMRTC2, ZNF135, LMX1B, SOX2, FOXC2, ETV2, HESX1, BACH2, ZBTB7B, EVX1, HOXC4, IRF4, RUNX3, E2F7, ZBTB32, PRDM4, TEF, ZNF274, MEF2B, YY2, ELF1, ZNF684, ZBTB26, CUX1, BARX2

Column: 41586_2023_6682_MOESM10_ESM.xlsx-Driver_gene_list-Hugo_Symbol
Caption: copy-number variations (CNVs) on the 176 tumour samples with available WES data (Supplementary Table **8**)  Impact of genetic drivers
Genes (237): SMC1A, AJUBA, U2AF1, H1-4, DIS3, CREBBP, PTPRD, ARID1A, CTNND1, BAP1, BRCA1, MAP3K1, CACNA1A, RAC1, DNMT3A, PIK3CB, FGFR1, CHEK2, IDH1, EEF2, PIK3R2, EIF1AX, CUL3, FOXA2, ATM, CDH1, RPL5, RB1, NRAS, CASP8, APC, POLRMT, PAX5, EGFR, SETBP1, SMARCA4, HUWE1, DICER1, CDKN1B, HLA-A, TCF7L2, RPL22, ERBB2, AXIN1, ACVR1, MLH1, MAPK1, PSIP1, BRCA2, ZMYM2, AKT1, ZNF750, APOB, UNCX, ERCC2, SOS1, MSH6, ASXL2, SIN3A, PTPN11, JAK1, MTOR, TRAF3, SCAF4, GNA11, CDK4, CHD4, TBX3, ATR, IDH2, PPP2R1A, ACVR1B, GRIN2D, SPOP, ABL1, MYH9, STAG2, KMT2B, EPHA2, ZNF133, BRD7, EP300, PTMA, MGA, PLXNB2, EPHA3, SETD2, RASA1, DDX3X, FGFR2, RARA, MAP2K4, H3-5, PIK3CA, VHL, ATF7IP, FBXW7, RHEB, RNF111, KMT2A, NIPBL, MACF1, IRF2, TBL1XR1, AMER1, HGF, KMT2C, DAZAP1, ARAF, MSH3, NOTCH1, KLF5, KDM6A, SOX17, MSH2, TP53, BCOR, CHD8, BRAF, ZFP36L2, IRF6, PTCH1, MAP2K1, PPP6C, KEL, GABRA6, PBRM1, KDM5C, PMS2, MYC, LATS1, NOTCH2, RAF1, EEF1A1, ATRX, TGIF1, SF3B1, NSD1, B2M, CUL1, KANSL1, ESR1, ATXN3, KRAS, JAK2, PTPRC, FGFR3, ELF3, NF2, KEAP1, PTEN, CDK12, GPS2, USP9X, HRAS, TLR4, ACVR2A, MAX, CDKN2A, GNAS, KIT, CTCF, CNOT9, NCOR1, MGMT, SOX9, ZFHX3, ALK, ARID2, COL5A1, TSC1, ARHGAP35, PIK3CG, ERBB3, SMARCA1, ASXL1, FOXA1, ELOC, RUNX1, CHD3, CYLD, RBM10, H3-3A, PDGFRA, PMS1, SPTA1, CCND1, KRT222, JAK3, FUBP1, GTF2I, MYCN, PDS5B, STK11, BCL2, CTNNB1, INPPL1, AR, HLA-B, GATA3, NFE2L2, TCF12, DACH1, AXIN2, CIC, CDKN2C, ZC3H12A, SMAD4, MECOM, TAF1, PGR, PIK3R1, GNAQ, IL7R, KIF1A, NF1, LEMD2, ARID5B, CDKN1A, FLNA, POLQ, THRAP3, EGR3, FAT1, KMT2D, WT1, H1-2, RNF43, PCBP1, CBFB, POLE, RRAS2, LZTR1, SMAD2, RHOA, SF1, TGFBR2

Column: 41586_2023_6682_MOESM10_ESM.xlsx-Driver_mutation_frequency-Hugo_Symbol; 41586_2023_6682_MOESM10_ESM.xlsx-Driver_mutation_VAF-Hugo_Symbol
Caption: copy-number variations (CNVs) on the 176 tumour samples with available WES data (Supplementary Table **8**)  Impact of genetic drivers
Genes (192): MAP3K1, HLA-B, BAP1, MAX, BRCA1, KDM6A, ACVR1B, NOTCH2, APC, EPHA3, COL5A1, SF1, SMARCA4, TCF7L2, SETBP1, SMARCA1, MSH2, SPTA1, SOX17, AJUBA, MSH6, KMT2C, MAPK1, AMER1, PTPRD, ERBB3, PLXNB2, CHD3, DDX3X, KMT2B, RAC1, ARID5B, KEL, IL7R, IDH2, TSC1, ELF3, TGIF1, MYH9, ARID2, PIK3CG, MYCN, DICER1, CDK12, JAK3, PMS2, FLNA, GNAS, THRAP3, DIS3, NRAS, MACF1, RBM10, ATRX, CTNND1, VHL, HUWE1, UNCX, EGR3, FOXA1, KRAS, ZFHX3, SOS1, CHD4, CTNNB1, POLE, TRAF3, NF2, FBXW7, BCOR, SCAF4, PMS1, ZMYM2, PPP6C, JAK2, GATA3, ZNF133, PCBP1, AR, INPPL1, PIK3R1, GPS2, NF1, ZFP36L2, KDM5C, TBX3, CHD8, RARA, USP9X, ESR1, PAX5, ZC3H12A, ARHGAP35, KMT2A, CDKN2A, PTCH1, ATR, CREBBP, MECOM, RB1, CIC, CYLD, RPL5, MAP2K4, PIK3CA, RAF1, RRAS2, SF3B1, ZNF750, EP300, KIF1A, ARID1A, RUNX1, NIPBL, DNMT3A, PTPN11, FOXA2, PPP2R1A, CASP8, CACNA1A, MTOR, PTEN, BRAF, CDKN1A, RNF111, AXIN2, FUBP1, NSD1, GRIN2D, TP53, KIT, NFE2L2, CDH1, BCL2, CUL1, KEAP1, ASXL1, GABRA6, MLH1, RASA1, ATXN3, RNF43, ALK, AXIN1, CDKN1B, POLQ, CBFB, PIK3CB, MGA, SMC1A, KANSL1, PSIP1, FGFR2, SETD2, LATS1, SMAD4, NCOR1, NOTCH1, PDS5B, TGFBR2, EPHA2, HLA-A, ATF7IP, PBRM1, TAF1, TLR4, IRF2, ERCC2, PIK3R2, FAT1, FGFR1, STAG2, MSH3, BRCA2, IDH1, MYC, LEMD2, POLRMT, ERBB2, EIF1AX, APOB, IRF6, PTPRC, KMT2D, PGR, EEF1A1, ABL1, KRT222, ATM, HRAS, EGFR, FGFR3

Column: 41586_2023_6682_MOESM3_ESM.xlsx-S1e_marker_genes-Gene
Caption: and 15 normal adjacent tissues (NATs) from 201 patients across 11 cancer types (Fig. **1a,b**)  Dataset overview
Genes (679): IFITM2, ELF3, HPGDS, GATA2, CELA3A, SPARCL1, TFF1, TGFBR1, ZIC1, DSC3, CTSB, CA1, HOXC8, SOX8, ANPEP, DST, GJB6, CPA3, SLC26A4, CLDN16, STAB2, SLC12A2, FCER1G, MKI67, H1-2, ST18, KRT6B, GATA1, AMBP, KLK6, ENPP2, LHX8, PLXDC1, COL5A1, MYO18B, SLC14A1, PTPRC, CLEC14A, SLC34A2, NEUROD1, NTN4, PDE4B, MUC2, CLEC4C, CPA1, CLDN18, SPINK1, PLPP2, KRT5, CD200R1, SEC11C, CD86, SLC4A1, SORCS3, BATF3, ADH1A, TFF3, PPP1R1B, CTLA4, PROS1, CD83, ASPN, CPEB2, KRT6A, RSPO3, SCGB1D2, TGM2, ENTPD1, OLIG1, SLC26A7, TNFRSF9, TNFRSF17, SSR4, S100A6, HSD11B2, CCR7, TM4SF1, MPO, PI3, ALDH1A3, COBL, SMOC2, TMEM174, LYVE1, FABP4, CFD, CHGB, HMOX1, CA12, GZMH, ITGB8, MBP, PON3, IL1B, STMN1, XCL2, HMGCS2, PRSS3, RETN, ERMN, P2RX5, CRHBP, PRLR, ITGA4, FOXA2, WDR49, PDPN, IL2RB, EPCAM, CTSS, CLEC4G, SFRP1, PECAM1, SLC32A1, MUSK, SPON2, BIRC3, CD5L, GZMB, SLC13A2, CLDN10, OVGP1, FN1, MZB1, CD3E, CDH1, SPOCK1, UCP1, FBXO2, SYCN, SOX6, HLA-DQA1, CELA3B, MRC1, TKFC, MS4A7, PLVAP, TMEM119, SPINK4, DLX5, MSR1, TPSAB1, IL2RA, CLIC5, ELANE, STAB1, SLC39A12, CPB1, AXL, VEGFA, PDGFB, MCAM, HAMP, APOD, ENG, CD19, SYNPR, WT1, C3, GHRL, FCGBP, PAX2, SLCO2A1, SLC12A3, GPR34, ACTG2, ANXA2, SIGLEC8, PAX8, MAG, FASN, CD27, COL1A1, HLA-DPB1, KRT10, FCER1A, MS4A3, BICC1, CLDN19, PPARG, HES6, SLC5A10, OPALIN, SGCD, CD9, PLIN1, KCNC2, FOXJ1, HLA-DPA1, WFDC2, S1PR3, SLC14A2, SCEL, MYLK, MMP2, FSTL5, KLRD1, LUM, CPA2, CSTA, LDHB, SYP, GJB1, SLC27A2, SYTL2, PODXL, CARNS1, ESR1, OLFML3, TPSD1, IL12B, TTC36, MYC, CLDN11, COL6A2, FABP1, TNFRSF18, FUT4, KIT, CD3D, CCL3, ITGAM, FXYD4, MYL9, CLEC10A, GHR, MUC5B, KLRG1, PRDM16, HBE1, GYPA, FCGR2B, TNF, CKB, EGFR, DNASE1L3, GABRP, PTPRB, ATCAY, SEMA3G, ID3, PRDM1, SALL1, DES, GCK, TOP2A, VPREB1, LEP, RBFOX3, NPHS2, MARCO, ENPP3, SLC7A10, ALAS2, MOBP, MLANA, MERTK, FAM151A, COL14A1, GJB2, HHATL, GAD2, CLDN1, AMY2B, C1QB, SST, CAMKV, TF, SLC40A1, S100A11, DERL3, IL3RA, NDRG1, FCRL5, PIGR, INS, GSTP1, CD8B, NCAM1, TBX1, CLPS, GLIS3, FRMPD4, ALDH6A1, ITGA2, GABRG1, PCP4L1, FXYD3, LY6G6F, FCGR3A, SLC4A9, LY6G5C, KRT15, SRPX, TPM1, P2RY12, SLC6A17, IL23A, TEK, C1QC, PTGDR, LIFR, KRT8, SLC36A2, ASCL2, COL1A2, IDO1, CTRC, PTGDS, RGS1, CD163, CAVIN1, HBA2, CDH9, PDCD1LG2, ANGPT2, C2, CD8A, COL12A1, CEBPA, HNF4G, SH3GL3, FOLR2, SEZ6L, S100A4, CD38, TACSTD2, CAV1, F10, HDC, VCAM1, GOLT1A, KRT7, B3GAT2, KDR, ITLN1, RPP40, CELA2B, TREM2, CCL21, AQP1, SRSF10, TYROBP, IFNG, MIOX, TPSB2, IGLL1, FXYD2, CD1C, PNPLA2, MMP28, PGR, P4HA1, IKZF2, BMPR1B, G6PC1, KLRB1, FOXP3, CRP, ADAMTS9, ANKRD30A, S100A12, PROSER2, SPARC, CLNK, EPSTI1, LRP2, SOX4, SLC26A2, CLIC3, MUC1, IGFBP7, XCR1, IL1R2, TP63, IL7R, ATP6V1G3, KRT14, RALGPS2, CLEC4M, HSPG2, ITGB4, CTSD, EGF, SPP1, FCN1, CTH, MGP, PRF1, CRISP3, CD40, CFTR, C19orf33, MOG, CLC, NAT8, AQP9, PLAU, SNCG, VCAN, TMSB10, IL17A, APOM, GZMK, AQP2, CD68, RNASE1, HSD11B1, G0S2, ACTA2, CLEC9A, MMP9, ADGRL4, ABCC2, IL33, ABCC9, SLC12A1, RAMP3, PDLIM3, GABRA2, HLA-DRA, PDGFRA, CCL2, CLDN5, HNF4A, GPD1, NOS2, BGN, THBS2, LEFTY1, CD7, KCNJ8, S100A16, CCK, PMEL, AZU1, MNDA, CXCL6, CNDP1, C7, ACSBG1, GCG, KCNJ11, GZMA, REG3G, TGFB1, SOX10, SHOX2, TRIM24, LY6S, FASLG, TAGLN, GLYAT, TIMP3, CNN2, KIR2DL3, TMEM26, WIF1, DRC11, CD79A, MPZL2, KNG1, LTC4S, GAS6, UMOD, FOS, CSPG4, AQP7, CXCL8, NEXN, KRT18, S100A8, LY6G5B, SLC8A1, COL3A1, TRPM6, PLAUR, CD74, CNTN2, PRSS23, TMEM125, COL4A2, UBE2C, INMT, CD79B, LYZ, NEB, FABP6, IDO2, SLC5A1, SLC3A1, FAS, INSM1, HMGB3, SLC4A4, DPEP1, AMY2A, CITED1, OLIG2, COX4I1, CX3CR1, XCL1, C1orf162, HIGD1B, GNG11, PLP1, OIT3, HLA-DRB1, AGR2, PIK3CG, AR, PRSS1, CLEC7A, SCTR, GNLY, SLC22A8, THBD, MND1, KLRF1, C1QA, CD200, FAM3D, S100A10, REG1B, CD248, MAL, GPR137B, SDC1, HBA1, ERN2, ADIRF, KRT1, GGT5, TCN1, RCAN1, FCN3, PRDX2, CD24, PLLP, CLEC1B, IRF8, CHGA, COXFA4L2, PCSK2, LY6G6D, CA9, RGMA, TYRP1, CCL4, CCL28, SPI1, MRGPRX2, IL10, PROM1, IL6, TACC3, S100B, NTSR2, TNC, FGFR2, CALY, NKX6-2, CNN1, CCL3L3, VWF, BCHE, MS4A1, TNFRSF6B, SOX5, CHST4, LST1, CD160, LIPA, SYNPO, INSRR, VTCN1, LYPD2, HNF1A, ARG1, KRT19, SIGLEC1, TLR2, AREG, ANXA4, CP, REG1A, ONECUT2, GABRG2, SLC2A5, BCAS1, IL4, RNASE6, RANBP3L, MITF, REG3A, SFRP5, GPX1, AIF1, HOXC9, ADGRE1, DCN, FLT1, PTPRZ1, RGS5, CASR, CD14, C16orf89, LAPTM5, ID1, PNLIP, AQP8, NPHS1, HBD, PROX1, COLEC11, BBOX1, SHISA9, FCN2, CCL14, AGER, SULT4A1, GABRA1, KCNK13, ADCY2, HBB, CSF1R, EMCN, CD274, TPH1, FOXI1, ALDOB, NRP1, KRT4, CD4, ELF5, EDIL3, PDGFRB, S100A9, IL32, GFAP, KRT17, PPY, LY6G6C, FOXA1, PCSK1, HBM, LGALS2, CLDN4, TPM2, LHFPL3, FCGR3B, TNFRSF13B, LGR5, MS4A2, TPPP, SFRP2, CXCR4, MS4A6A, S100A14, SOX9, COL23A1, MYH11, FOLH1, GRIN1, CPNE6, ATP6V0D2, CD3G, CIDEA, AHSP, LMNB1, EMILIN1, XYLT1, COTL1, LGALS4, DSCAM, ETV5, HOPX, JUN, SLPI

Column: 41586_2023_6682_MOESM9_ESM.xlsx-CM268C-TF; 41586_2023_6682_MOESM9_ESM.xlsx-CM618C-TF; 41586_2023_6682_MOESM9_ESM.xlsx-CM663C-TF; 41586_2023_6682_MOESM9_ESM.xlsx-CM1563C-TF; 41586_2023_6682_MOESM9_ESM.xlsx-CPT704DU-TF; and 4 more
Caption: metastases, such as SNAI1 and PBX341 (Fig. 4e,f, Supplementary Note 5 and Supplementary Table **7**)  Correlation of TF motif scores with pseudotime
Genes (539): OLIG2, KLF10, HOXA1, GLI2, CEBPB, MSX1, ATF4, POU2F2, HOXB4, FOXD1, POU2F3, ZIC5, FOXF2, NR3C2, ZBTB14, NKX2-3, PPARD, NR1H4, ELF1, ZNF684, ERF, HOXC11, TBX21, FOXA2, CEBPG, ETV5, FEV, ZFP42, ETV1, UNCX, ZNF24, ZIC4, TP53, CLOCK, MEIS2, CDX4, TP73, ETV2, ELK3, SRF, SOX2, SMAD5, CEBPE, EGR1, ATF7, BHLHE40, ZNF148, BARHL1, TEAD2, FOXA1, GSC, HOXC12, SHOX, TFCP2, SREBF1, ELF3, THAP11, PITX1, RXRG, PAX4, OVOL2, KLF2, LHX1, SOX9, ZNF143, MSGN1, TBX6, BCL6, SOX14, VSX2, FOXP1, EN1, BSX, ZNF382, HNF1A, RBPJ, TBX2, CREB1, GABPA, ZNF682, E2F8, NR2F1, TLX2, GLIS3, TBX4, HOXD3, MEIS3, DBP, SMAD3, NR2C2, EMX2, GRHL2, E2F2, SREBF2, EGR3, HOXC9, ZIC3, TCF4, RUNX3, SP9, GCM2, ZNF740, PITX3, PAX1, ETV3, FOXC2, POU1F1, ZSCAN4, SNAI3, SP8, EN2, TBX18, HNF1B, E2F6, ETS2, VAX2, PKNOX1, HSF1, FOXC1, RARA, NHLH2, MAZ, LHX6, PAX6, NR1D1, IRF4, GSX2, HOXA2, MYOG, NFATC2, MITF, KLF6, TBX19, MEF2D, NFYB, RFX5, SOX18, NEUROG2, FIGLA, HOXB6, FOXA3, TEAD3, MTF1, SOX12, RAX, HOXA6, PHOX2A, POU3F3, DPRX, GATA4, HOXD9, MIXL1, CTCFL, DLX6, DLX5, SIX1, GSX1, HOXD8, ESR1, MEF2B, VDR, ATF2, TFAP2B, POU3F1, NKX6-1, HOXA9, PLAG1, CDX1, ZBTB26, HSF2, SNAI2, ZEB1, FOXK2, EGR2, EVX2, GLI3, TBX15, CDX2, FOXP3, MLX, MYF5, TP63, NR4A1, RUNX2, FOXH1, ETS1, NR5A1, RFX3, MNT, ISX, KLF11, MSX2, HOXA7, LHX5, ZNF282, FOXE1, FOXO4, FOXG1, ONECUT3, ETV6, ASCL1, KLF5, TCFL5, ELK4, MAFF, VENTX, IRF5, INSM1, SIX2, ZBTB6, HIF1A, HOXD4, NOTO, PRRX1, LMX1A, ERG, RFX2, POU4F3, POU2F1, LBX2, MEF2A, ATF3, PKNOX2, YY1, LEF1, NFATC4, NR4A2, TEAD4, TBR1, PITX2, LMX1B, HES2, TGIF2, NEUROD1, PAX7, ZBTB12, RXRB, ZNF652, POU5F1, HOXD13, BCL6B, SOX13, E2F4, NR6A1, NHLH1, FERD3L, LHX9, OTX1, PBX2, VSX1, OSR1, RELB, MAFA, GATA6, DRGX, ZNF449, FOXK1, TFAP2C, HOXD11, ZNF140, PAX5, ALX3, ZNF354C, REST, POU6F1, PRDM4, ZNF528, IKZF1, ZNF410, NR2C1, ELK1, MYOD1, HOXD10, TGIF2LX, ZBTB7C, TBXT, TWIST1, ELF5, OLIG3, PROP1, HLF, HOXB9, OTX2, HOXB2, ZSCAN29, PAX9, CEBPD, MLXIPL, NFYC, PRDM1, CTCF, ZNF274, DUX4, SP2, EMX1, ZNF136, RHOXF1, HEY1, OVOL1, ZNF460, HOXA5, ATOH7, HES7, ZNF16, SCRT1, NFIL3, NFIA, NKX2-5, ZKSCAN5, GFI1, STAT1, CREB3L1, TBX20, HOXA4, HES6, IRF7, NR1I3, GATA1, ATF6, GLIS2, GLIS1, TFAP4, IRF6, NR1D2, POU4F2, TGIF2LY, RORC, MEOX1, ISL2, HOXB7, IRF2, VAX1, ELF2, GATA3, MGA, E2F7, GSC2, POU3F2, HMBOX1, PLAGL2, MAF, TBX1, BHLHE41, MEF2C, SPDEF, ZKSCAN1, EVX1, NKX6-2, HOXC4, SP3, RELA, USF2, SOX15, EBF3, MYF6, VEZF1, PPARG, FOXI1, GBX1, KLF17, HOXC13, PAX3, ZBTB7A, MAX, ZNF317, OSR2, GCM1, PHOX2B, KLF14, HES5, XBP1, SOX8, ESRRA, FLI1, SOX10, PDX1, SOX4, ZBTB33, NKX2-8, RREB1, ELF4, HOXA10, SNAI1, LHX2, NKX2-2, KLF4, ESR2, NRL, RFX1, FOXP2, ZBTB18, KLF9, POU3F4, SRY, TFEC, GATA5, NEUROG1, CEBPA, HOXA13, HINFP, IRF1, BHLHE22, HOXC8, PRRX2, HOXB3, RAX2, HES1, KLF13, NFYA, ZNF135, ARGFX, MYB, HNF4G, GMEB2, ETV4, THAP1, SOX21, ZNF341, TCF3, CREB3, ZBTB32, CUX2, NFKB1, GATA2, MYCN, CENPB, TFAP2A, RFX7, MYBL2, NEUROD2, TFAP2E, POU5F1B, CREM, FOXB1, MNX1, ZBED1, NFIX, OLIG1, THRB, CUX1, KLF15, SCRT2, MXI1, YY2, KLF16, GRHL1, MYBL1, NFIB, ESX1, NR2F2, MEIS1, FOXO3, CREB3L4, EBF1, LBX1, HOXB8, TBX5, EOMES, TCF7L2, ZIC1, TFEB, RORB, ZNF263, RFX4, MEOX2, RORA, DUXA, NKX6-3, HAND2, TGIF1, ARNT2, NR1I2, IRF9, ESRRB, KLF3, TCF7L1, BARX1, ONECUT1, HESX1, HIC2, TFDP1, IRF8, E2F1, GBX2, HOXB5, REL, MAFG, POU6F2, TCF7, HOXC10, MZF1, PROX1, HNF4A, SP1, BHLHE23, TBX3, BARX2, MSANTD3, TEF, ZNF384, NRF1, USF1, EHF, ONECUT2, PBX1, ZFP57, MYC, FOXD2, ZNF75D, TEAD1, HEY2, NFATC3, EGR4, SP4, DMRTA2, IRF3, FOXO6, FOXN3, NR3C1, SPI1, DMRT3, TFE3, SPIB, STAT3, NFKB2, SPIC, PBX3, E2F3, HSF4, NFIC, DMRTC2, HOXD12, MSC, ZBTB7B, POU4F1, HOXB13, FOXL1, BARHL2, SOHLH2

Column: 41586_2023_6682_MOESM7_ESM.xlsx-a_TF_validataion-ATAC_TF
Caption: We used various methods to further support the regulons that we prioritized (Supplementary Table **5**)  Confirming tissue- and cancer-cell-specific TFs using published datasets
Genes (41): ELF3, FOXA1, KLF4, CREB3, MAFK, RFX4, KLF3, RUNX2, ASCL1, POU3F3, TFAP2C, KLF6, HOXA9, KLF5, FOXP2, TP63, ONECUT1, MAF, GATA6, SOX9, TP73, NR1H4, HOXB9, CDX1, TCF3, IRF5, E2F7, HNF1A, SOX10, RUNX3, CDX2, EMX1, SPDEF, TEF, GATA3, HOXA13, PAX4, LHX2, HSF4, MXI1, KLF9

Column: 41586_2023_6682_MOESM7_ESM.xlsx-b_ENCODE_meta-Unnamed_6; 41586_2023_6682_MOESM7_ESM.xlsx-b_ENCODE_meta-Unnamed_7; 41586_2023_6682_MOESM7_ESM.xlsx-c_Target_validation-TF
Caption: We used various methods to further support the regulons that we prioritized (Supplementary Table **5**)  Confirming tissue- and cancer-cell-specific TFs using published datasets
Genes (53): FOSL1, IRF5, RXRA, ONECUT1, HOXB7, TP63, NEUROD1, KLF4, USF1, RARA, HSF4, FOXP2, HOXB5, ISX, ETV5, JDP2, TCF3, MAZ, GATA2, GATA3, MXI1, NRF1, TEF, CREB3, CTCFL, HNF4G, EMX1, SPDEF, KLF10, HOXA9, MAFK, MEIS1, ONECUT2, PPARG, FOXA1, KLF5, HNF1A, HOXB6, ATF4, RARG, KLF13, JUND, RUNX3, E2F7, E2F8, ELF3, KLF9, ELK3, ERG, KLF6, XBP1, GLI2, LEF1

Column: 41586_2023_6682_MOESM5_ESM.xlsx-s3b_PDAC_Fig_2d-gene
Caption: tissue and cancer-type specificity of enhancers demonstrated in Fig. 2a. Only a modest fraction (25–**3**)  ACR-to-gene links in PDAC and BRCA cohorts connecting a DACR and a DEG
Genes (78): PLEK2, IQSEC1, CD9, THOC1, HRH1, NLRC5, MEGF6, ACTG1, HMGA2, RPL17, CSTB, CD99, DNAJB6, SNX29, RIOK3, CLIP4, SULF2, BMAL2, CDKN2A, TBC1D2, ZMYM2, EGLN3, LHFPL2, IGFBP3, PADI1, MXD1, ZEB1, DNMT1, LRRC8A, CDYL, TMEM165, RCOR1, TMC7, DYM, GLUD1, FLNB, SLC44A2, PSD3, GREB1L, PPP2R2C, ECE1, EPHA4, AHNAK2, ILF3, RUNX1, FLNA, DNM2, FTH1, KLF6, ABO, EPHA2, LRRFIP1, PDLIM7, ESYT2, ARHGAP21, CLDN4, RAB11FIP1, MAP4K4, NET1, MT2A, SERPINB5, ANTXR2, TGM2, HPCAL1, CLDN18, ASAP2, ACTN1, S100P, PPARG, SLMAP, ABLIM2, CDK8, KLF7, FHOD3, FGD6, CHST11, SH3PXD2B, MBOAT2

Column: 41586_2023_6682_MOESM5_ESM.xlsx-s3b_PDAC_Fig_2d-peak_nearest_gene
Caption: tissue and cancer-type specificity of enhancers demonstrated in Fig. 2a. Only a modest fraction (25–**3**)  ACR-to-gene links in PDAC and BRCA cohorts connecting a DACR and a DEG
Genes (48): PLEK2, CHST11, PPP1R3G, TBC1D2, LRRFIP1, KIAA1755, LRRC8A, SYT17, SLC35D4, IQSEC1, GREB1L, HRH1, ABLIM2, ARHGEF16, NCAPG2, TSEN2, CDK8, SIRT7, NLRC5, FLNA, S100P, ABO, ZBTB17, LMTK1, PPP2R2C, PDLIM7, CLDN4, SNX29, CDKN2D, FLNB, SLC44A2, DNM2, DYM, AHNAK2, MTAP, ECE1, SLC39A11, FHOD3, ASPRV1, CD99, MAP4K4, VPS4B, CLDN18, NEURL1B, FGD6, CSTB, ENOSF1, PRDM8

Column: 41586_2023_6682_MOESM5_ESM.xlsx-s3c_BRCA_ExtData_5g-gene
Caption: tissue and cancer-type specificity of enhancers demonstrated in Fig. 2a. Only a modest fraction (25–**3**)  ACR-to-gene links in PDAC and BRCA cohorts connecting a DACR and a DEG
Genes (96): VEGFA, RPL36, EPB41L1, FRMD4A, NCKAP5, BCAS1, CSAD, UBAP2, GPR156, MLLT10, COL8A1, MTHFD1L, LRRC8D, PDZRN3, SFMBT2, NELL2, PTMA, PLEKHG1, PHGDH, DNM1L, RSU1, COBL, IGF1R, DCLRE1C, RBFOX2, NPLOC4, RPS21, PPARGC1A, PARD6B, PPM1E, ST3GAL6, CYTH1, RNF213, GNAS, GRB14, LMO4, FOXK2, LARP1, EN1, TBCD, RNF152, GDI2, GALNT13, BCAS4, PLXDC2, ASPM, LRRC8C, CAMK1D, P4HB, RPLP0, SNAP25, MED13L, PRKCA, CD163L1, ARHGAP21, TIMP2, NSD1, SLC39A11, BICD1, BOC, ABHD2, BICDL1, MEF2A, ERGIC1, RANBP17, UPF2, RGS6, MACF1, DHTKD1, RPTOR, SIM2, CCNY, RPL18A, USP6NL, NCOR2, SRPK2, AMD1, GMDS, HSPA1A, PREP, RBM17, PLCE1, ARHGEF9, LARP4B, VIM, HS2ST1, SMURF1, ACTG1, PTH2R, RPL23A, RPS3, ADARB1, CDK19, UBA52, FAM171A1, THSD4

Column: 41586_2023_6682_MOESM5_ESM.xlsx-s3c_BRCA_ExtData_5g-peak_nearest_gene
Caption: tissue and cancer-type specificity of enhancers demonstrated in Fig. 2a. Only a modest fraction (25–**3**)  ACR-to-gene links in PDAC and BRCA cohorts connecting a DACR and a DEG
Genes (85): SOCS3, FAM171A1, DNAH17, HSPA1A, PTPRS, SELENOF, SMURF1, MLLT10, NPLOC4, SCARB1, ABHD2, PCYT2, SIPA1L1, EN1, PHGDH, COL9A3, SFMBT2, GRB14, EFCAB10, NELL2, MAFG, PXN, TASOR2, BICDL1, DNM1L, FOXK2, ACBD7, ZNF831, BOC, PIPOX, USP6NL, CUBN, THSD4, TEX14, QTGAL, IGF1R, RPL18A, TNS2, SNAP25, PLXDC2, TBC1D16, ARHGEF9, COL8A1, NARF, FGD4, LARP4B, UPF2, CYTH1, RAB3A, DHTKD1, MPV17L2, ST3GAL6, PRSS3, UNC13A, PDE4C, ARHGAP21, VIM, RAC3, ALYREF, LARP1, GMDS, SIM2, MEIG1, FCHO1, COLGALT1, CYP24A1, MRPS18A, CELF2, GALNT13, NMT2, GDI2, CSNK1D, BAHCC1, TBCD, MYH9, P4HB, ACTG1, PREP, TLX3, PPARGC1A, TSPAN17, TIMP2, PTH2R, NIBAN3, GPR156

Column: 41586_2023_6682_MOESM8_ESM.xlsx-S6c_Met_DACRs_sel-Gene
Caption: each cohort, finding several important prognostic markers (Extended Data Fig. 8a and Supplementary Table **6a–c**)  Identifying DACRs, DEGs, TFs and regulons associated with metastasis
Genes (574): DPF3, ZMIZ2, EVA1B, GEMIN4, CDK15, HMGN1, MSN, SEMA5B, CDH11, C10orf90, BNIP5, JAML, TNS3, PLAAT1, DZIP1L, CMAS, PXDN, CCBE1, USP9X, BTN2A2, IL4R, ADHFE1, TUT1, ABTB3, CLIC6, RBMS1, KRT77, MYRF, SESN3, HLA-B, P3H2, SMUG1, TXK, CAPNS1, DNAJC5, CLEC1A, ARHGAP42, OTOS, KIRREL1, MAD2L1, MYO1C, SPATA19, FAM25C, EIF5, CRHR2, CHCHD6, ALG10, VGLL2, PITPNB, MAP2K3, CMKLR1, QSOX1, NARF, WDR70, MTHFSD, SPTBN4, TENM4, MBD1, MMP24-AS1-EDEM2, FAM111B, IGFBP3, KMT2B, EIF1AX, UBE2L6, LRRC4B, SH3PXD2A, ARID1A, ADGRG7, ABHD16B, TNR, SLC12A7, TCIM, A2M, LSR, NAV3, ABHD2, SEPTIN7, PHB1, WNT1, TET3, PHF20, NOD2, MFSD1, TMEM190, CCT8, SLC17A9, PCLO, ZNF341, SLC4A3, LOC102724159, TIAM1, CRYZL1, ZNF709, CEP170B, PTGS2, ANKRD29, BACH2, CDC42EP3, HSP90AB1, ADAMTS17, GRIK3, SNTB1, DHH, MOB1A, HSPA1B, ZC3H12C, CDCA3, LRMDA, MCC, FIGN, ALDH1A2, TF, CTNNB1, COL15A1, APCS, SLC22A31, SLITRK3, PABIR3, LRRIQ1, MRPS9, TEDC1, EML1, CLDN7, SLC47A2, SYNGR3, ZDHHC19, ELMO1, VDAC3, KLF5, RIMOC1, UBA2, SRGAP1, OLIG3, ZBTB4, HLA-C, PEPD, OR10AD1, PON2, DCAF4, ARPC1B, CD248, TTLL6, CEMIP2, MAP3K14, SIM1, FGFBP1, PRR5L, NAIF1, EIF1, LAMA5, FTH1, SYT7, TNFRSF19, CARD11, SCAF4, LMNA, DST, ZNF83, THBS2, FAM20C, FSCB, LOC728743, ESYT2, HIKESHI, TP63, ISOC2, RPS27L, SEMA3A, SPMIP2, DYNC1H1, MTCL1, NCOR2, SLC35F1, SPECC1, MTMR14, CDCA7L, EEF1G, GPC1, LRRN4, SND1, CACNA1H, CDH23, FOXL1, DUSP11, HLA-DMB, SCARB1, TOB1, ZNF79, SGCE, SORL1, SIGLEC6, CDC42BPA, PFDN4, H4C5, YWHAQ, TAX1BP3, H2BC15, CPB1, IGSF5, KIAA1755, SMAD6, TRPV6, ATP6V1H, PDGFA, PRKG2, IGFBP7, HSPA12A, ERBB4, DTNB, MAMSTR, SOX15, LRIG1, LTF, TARS3, CBX7, USF2, C21orf58, LENG8, FRMD1, CCDC107, PXMP4, FZD2, PACSIN3, TAFA5, DGUOK, KCNQ2, AFMID, SPON1, KCTD15, WWTR1, ZNF638, SCRN1, MYOM1, PTPRM, ZBTB7C, GSAP, FAM241B, OLFML2A, PTBP1, SRI, OSBPL3, GALM, PTGIS, KLF10, INCENP, KCTD20, SMAD2, HEATR3, RANBP3L, MORC4, TRIM65, ATP8B3, MYO5B, ESRP2, SLC37A1, PCNT, PGLYRP3, LECT2, ITGB5, THBS1, SYNPO, GAS7, CYP2S1, VXN, MYRFL, IGF1R, FGD3, TBX3, DGKB, BEX4, ABCB9, NARS2, UMAD1, CDKN3, PPP1R27, CEBPA, LIMA1, TEKT3, BHLHE23, ZNF764, HOXB9, CLNS1A, MUC15, FGD4, CD38, CCDC86, SCGB1C2, ZSCAN5A, ASRGL1, PPP1R12B, FBXW10B, RBMS3, SETD6, TSPAN19, FTCDNL1, PPP1R3C, ZNF181, MAP3K20, SRRM3, MYT1, ETV2, CHRNE, EML2, BET1, FOXC1, RFX2, STK32C, ZNF628, KALRN, KLK6, ANKRD46, ENGASE, EPHB3, MTMR12, CBLC, LACTB2, TSPAN5, TPRKB, RPRD1B, EPAS1, PLRG1, LCLAT1, LONP1, CNOT2, DNAJC28, HOXC12, LAT2, HELZ2, SEC16B, ARL14, BCL2L10, PGRMC1, CYTH3, PSMB9, STX8, TRIO, PRPF19, SNAI3, TAC4, GUCY2F, EIF4A3, MCF2L, LRIG2, TRIM8, NETO2, ANAPC15, LTN1, FOXI3, BANP, COL8A1, RHEB, EXOC7, PTPRQ, FADS1, CDC42EP1, PLXNA1, N4BP1, FAM50B, HSPA13, SAP25, MSI2, STXBP2, ASB7, GALNT14, HMCN1, ULK1, TPRG1, CFAP144, PEDS1, ST6GALNAC2, GNA13, DNAJC10, MTMR1, ZNF443, ENPEP, CD74, CCN2, TUBA1C, ARMC12, GPR39, TMEM135, PRKAG2, TMEM106B, AGAP3, CACNA1E, IL31RA, SDR42E1, RNF121, MAP1LC3C, LIAT1, ATP9A, MTHFD1, TCAF1, LCORL, CREB5, IFNGR1, CLPB, TET2, ADGRG6, ERBB2, TTYH1, CCDC71L, C2orf80, ITGAE, KCNQ1, KCNA5, VSIG10L, CNRIP1, ZMYND15, ZBTB25, APOO, RSRC1, ACOT13, SPOPL, PRRG1, BRSK2, FEM1B, STAMBP, KCTD11, LMO1, USP25, ZNF429, ALG8, ARHGAP27, TRIM4, ATP2B4, PGS1, UROD, MCM3AP, HINT3, UBE2V1, UQCC1, MTDH, TMC6, MYO1E, ZNF44, LRRC58, VILL, SLC25A48, SUSD4, DAB2, PTEN, SPMIP3, ABCD4, SERPINE3, PRMT2, ATG16L2, CRIP1, ARAF, FRMPD4, RNF26, ITGB4, SLC6A4, ACKR3, ARSG, ZNF133, MAL2, DNAI3, ANXA5, CHORDC1, COL4A1, MSR1, DNAH14, BTBD7, FXYD7, GPR12, IFNK, FLACC1, IRX5, HEATR6, CDC73, ZFPM2, BTBD16, PGAM5, PLCL1, SUFU, GLTPD2, SP9, AFDN, MTHFD1L, RHBG, SH2B1, ST6GALNAC1, DAZAP1, ADSS1, MRPL46, SCHIP1, GABARAP, STMND1, GPI, RCL1, RAPGEF5, ENO3, ALOXE3, SNAI2, JARID2, CFAP53, GRHL2, DOCK10, CCDC90B, ZNF799, CD36, FGF1, PIGP, BMP6, NUP210, PKNOX1, SPATC1L, SLC38A10, LRPPRC, RGS3, TUBB4A, CMTR2, XPC, PTCH2, DOCK4, RAB38, CHD6, PPM1H, MGAT5, TBC1D4, SLC8A2, PITPNM3, BCAS3, ABCG2, MAFK, RPL3, RCBTB2, RAPGEF4, MCRIP1, GRK5, ARHGAP33, RPAIN, ALDH3A1, ATAD1, TRAM1L1, IGSF23, RAB43, IQCJ-SCHIP1, RDH10, KCTD12, TTC5, C3orf22, ATP6V1C1, PKD1L2, LSS, NLRP1, OR6S1, RHOQ, RASGEF1B, PITPNA, LRRC43, NRXN1, TMEM235, EXOC6B, PRSS38, DIP2A, NUMA1, TIMP2, RASSF5, MEX3B, LLPH, CHCT1, ATXN1, DOCK11, USP2, SOX14, TRPM8, ZSWIM7, PKIG, NPFFR2, CNIH3, QTGAL, ATP5PO

Column: 41586_2023_6682_MOESM8_ESM.xlsx-S6f_Met_DAMs_sel-Selected
Caption: each cohort, finding several important prognostic markers (Extended Data Fig. 8a and Supplementary Table **6a–c**)  Identifying DACRs, DEGs, TFs and regulons associated with metastasis
Genes (201): RREB1, HOXC9, GATA4, PBX3, MAX, ZBTB7A, ELK4, NR1H4, FOXL1, SRF, MAFG, TEAD1, MAF, GCM1, HOXB8, GRHL2, FOXI1, TFAP2E, ZBTB12, TBX5, ELF4, ATF7, SP1, MYB, ETS2, MEF2A, ATF2, ONECUT2, SREBF2, FOXB1, PAX1, GLI2, KLF5, SREBF1, MEF2D, ELK3, MEIS3, ESRRA, ELK1, BHLHE40, RUNX3, ETV4, NFIC, MEOX1, FOXP2, RORC, E2F7, HOXD4, FOXA3, HOXD11, CTCFL, JUNB, HES7, ONECUT1, SOX13, GATA3, KLF13, OTX1, MYC, EGR1, PRDM1, USF2, CEBPG, RARA, ERF, RUNX2, CREB3L1, HOXD9, EHF, E2F2, PAX4, POU2F2, POU1F1, FOSL2, KLF2, RFX3, RELA, CTCF, TLX2, SOX21, CLOCK, RXRB, STAT3, RELB, HOXB5, TBX3, MXI1, GRHL1, ATF6, PAX6, BACH2, LHX9, MSX1, CREM, SPI1, NR1I2, HOXC8, ETS1, HOXC10, TEAD2, PITX3, MYCN, HIF1A, ETV2, CREB3, FOSL1, ZNF384, CDX2, HOXA1, NR2C2, NFATC2, MEF2B, LEF1, POU3F2, MAZ, RFX4, SPIB, NFIL3, E2F8, IRF1, HOXA5, OSR2, EGR4, HNF4A, TBX21, HOXA10, SCRT1, KLF6, GATA1, PPARG, EN2, THAP1, DLX6, IRF3, SP2, POU3F4, SPDEF, FOS, YY1, ATF4, ETV3, CEBPD, ELF3, NFKB1, KLF3, IRF8, ZNF143, JUND, ZNF341, RORB, HOXB9, NFE2, HOXA6, NRF1, KLF16, IRF4, CUX1, JDP2, IRF5, NFE2L1, EGR2, REL, ESRRB, FOXD2, TFEC, TWIST1, KLF4, EGR3, NR3C1, HNF1A, MITF, HSF4, MEIS2, FOXP1, NFIB, FOXN3, HNF1B, KLF10, SOX10, GATA6, TFEB, RFX2, EN1, JUN, FOXO3, FOXA1, NR2F2, KLF11, REST, FOXC1, TP53, SOX4, ZNF135, NFYB, CREB1, CENPB, ZEB1, NFYA, DLX5, RFX1, HOXB6
